Gene lists read by software from the paper's tables and supplementary files (Rummagene). Names were converted to human gene symbols, whatever the organism studied; row order is not kept.

Genes (377): ABCA9, ACACA, ACER3, ACOT11, ACTB, ACY3, ADAM12, AKR1B1, ANAPC16, ANKRD45, ANP32A, ANP32B, ANXA2, AP1S2, AP2S1, APCDD1, ARFGEF1, ARHGAP17, ARIH1, ARL17A, ARL6IP4, ARMC1, ARMC12, ARMH4, ARPC1B, ARPC2, ARPC4, ASF1B, ATG10, ATG13, ATP5F1E, B2M, B3GNT7, BAG4, BASP1, BEST4, BIRC5, BNIP3L, BPNT1, BTK, BTNL8, C2CD2L, C2CD3, C5orf34, CALR, CAMK1D, CAMKV, CAND2, CAP1, CATSPERG, CBX3, CCZ1, CD2AP, CD47, CD52, CDC25A, CDC42, CDC7, CDH6, CDK2, CHRM3, CIMIP2B, CISD1, CLK1, CLNS1A, CNBD2, CNOT6L, CNTN6, COA6, COMMD1, CORO1A, COX16, COX6C, COX7A2, COXFA4, CPA6, CPLX1, CPPED1, CRLF2, CTNNB1, CTSB, CWF19L1, CYB5D1, CYP17A1, DAND5, DAPK1, DBI, DDX55, DEF8, DIAPH3, DNAJC5B, DNAJC8, DOCK8, DPY19L2, DRAXIN, DSE, DTNA, DUT, DYNC2I2, DZIP1, EBPL, ECPAS, EEF1A1, EEF1B2, EEF1D, EEF2, EIF1AX, EIF2B5, EIF3E, EIF3I, EIF4A1, EIF5A, ENAM, ENKD1, ENTPD1, EPHB4, ERH, ERO1B, ESD, EXOC4, EXOSC3, EZR, FAM186A, FAM76A, FANCD2, FAU, FBLIM1, FBXL5, FIGN, FOXN2, FOXP1, FUBP1, GABPB2, GABRB3, GALK2, GAPDH, GATC, GBP5, GCNT1, GCSH, GDA, GDF7, GGA2, GLUD1, GMFG, GNE, GPM6A, GPR157, GPR85, GREB1, GRIA1, GSTM3, GTF2IRD2B, H3-3A, HARS1, HERC2, HILPDA, HK2, HMGA1, HMGB1, HMGB2, HMGN2, HNRNPH2, HNRNPK, HSP90AA1, HSPA8, HVCN1, IBA57, IFNLR1, IFT46, IGSF11, IKZF3, IL6ST, ING3, JAKMIP2, JCHAIN, JMY, KANSL1, KATNAL1, KCNN2, KCP, KDM5A, KIAA0319L, KIAA0825, KIAA1614, KIF3A, KLC3, KRR1, LBH, LDHB, LEPROTL1, LPCAT2, LPP, LRCH3, LRR1, LRRC75A, LSM3, LSM7, LYRM4, LYZ, MAP3K8, MAP4K5, MAPK13, MATR3, MCAM, MCF2L2, MEFV, METTL2B, MFN1, MIS18A, MISO1, MIX23, MOB4, MOCS3, MPST, MRPS16, MRPS17, MRTO4, MS4A5, MTPN, MYL12A, MYL6, MYLK, NAA38, NAP1L1, NAP1L4, NCOR1, NECAP1, NGDN, NHSL1, NOM1, NPM1, NPS, NUCKS1, NUCLEOLIN, NUDCD3, NUP50, NUS1, OAS2, OAZ1, ORMDL3, OXSR1, PAICS, PANK3, PARVA, PCBP2, PCNP, PCYOX1, PDE4DIP, PDGFA, PDIA4, PDPK1, PDXP, PGBD2, PHTF2, PIK3R2, PLEKHA7, PLEKHG6, PLPBP, POLR2D, POLR2J3, POM121C, PPARA, PPIA, PPP1R12A, PPP3R1, PRELID3B, PRKN, PTGES3, PTMA, PTTG1, PUS7L, PYHIN1, RAB12, RASGEF1B, RBFOX2, RBM5, RBMS2, RCC1, RIC8B, RNASEH2B, RNF13, RO60, RRP1, RRP15, RTN4, SENP6, SEPTIN5, SET, SGMS1, SHLD1, SLC25A6, SLITRK5, SMARCAL1, SMG1, SNRPD2, SNRPG, SNX29, SOCS1, SOX8, SP100, SPC24, SRSF10, SSC5D, STEEP1, STMN1, STX4, SUMF1, SUMO1, SUMO2, SURF6, SUZ12, SYF2, SYNPO2, TACC2, TATDN3, TBC1D8B, TBCCD1, TEP1, TEX9, THSD4, TKT, TLR1, TMBIM1, TMED2, TMEM236, TMEM45A, TMSB15B, TMSB4X, TNFAIP2, TNPO1, TOMM22, TOR1AIP2, TPT1, TRABD2A, TSKU, TXLNG, UBA52, UBE2D1, UBE2N, UBIAD1, UBXN7, UGP2, UQCRH, UQCRQ, USF1, USP22, VAPA, VCL, VCPIP1, VPS16, VPS29, VPS35, VPS53, WARS2, WHRN, XPNPEP3, XRCC1, YWHAB, YWHAE, YWHAZ, ZBTB35, ZKSCAN5, ZNF138, ZNF347, ZNF519, ZNF551, ZNF557, ZNF565, ZNF587, ZNF655, ZNF718, ZNF737, ZNF74, ZNF844, ZNF90, ZNHIT1
Column: 12885_2015_1661_MOESM1_ESM.xls-Foglio1-gene_name1

Genes (346): A4GALT, ABCC4, ABHD2, ACTG1, ADA2, AGAP1, AGTR1, AKAP13, AKAP19, AKIP1, AKR1B1, ALYREF, AMZ2, ANAPC15, ANKH, ANKRD13A, ANKRD28, ANKRD40, ANP32A, APC, ARB2A, ARMC1, ARPC1B, ARPC2, ATG12, ATL1, ATP2C2, ATP5IF1, B9D1, BASP1, BAZ2B, BCKDHB, BEST4, BFSP2, BIRC5, BPTF, BRD2, BRDT, BSDC1, BTNL8, BYSL, C16orf46, C5orf34, CALR, CAMLG, CAPN13, CAPN2, CCDC28A, CCSER2, CD52, CDCA7L, CDH18, CDH6, CENPN, CFAP251, CFAP91, CFDP1, CHEK1, CHMP1A, CHST8, CLDN19, CLVS1, CNOT1, CNRIP1, COG6, COL25A1, COX6A1, CPA6, CSN1S1, CT45A6, CTCFL, CTNNB1, CTNND1, CTSB, CXCL14, CYB561A3, CYP4V2, DACH1, DARS1, DDHD1, DDX50, DENND2C, DGCR8, DGKI, DIAPH3, DLG1, DTWD2, DTX1, DTYMK, DZIP1, E2F6, EBF3, EEF1A1, EEF1B2, EEF1D, EEF1G, EEF2K, EEIG1, EFCAB3, EIF4B, EIF5A, ELOVL5, EMCN, ENAM, ENSA, ERGIC3, ERH, ERI2, EXOC7, EZR, F3, FAM168A, FAM171A2, FAM177A1, FAM204A, FAM53C, FARS2, FCF1, FCMR, FGD6, FKBP5, FLAD1, FOXK1, FUT8, GCDH, GCNA, GFOD2, GLMP, GM2A, GMEB1, GNG7, GOLGA3, GPC3, GPS2, GPT2, GTPBP6, HDAC4, HERC2, HIGD1A, HINT3, HK2, HLA-B, HLA-DQA2, HMGA1, HMGB1, HMGB2, HNRNPL, HNRNPU, HOOK3, HPSE, HSDL1, HSP90AA1, HSPA4, HSPA4L, HSPA8, HSPE1, HVCN1, IDE, IGL, IGLL5, IL6ST, IYD, JAG2, KCMF1, KCTD1, KCTD5, KCTD7, KIZ, KLHDC8A, KLHL12, KMT2C, LAMA1, LAMP1, LATS1, LCMT1, LGALS1, LIMK1, LIMK2, LINS1, LIPN, LRCH3, LRRC37B, LYRM7, MACF1, MAK16, MALL, MAP2K1, MAP3K13, MARCHF1, MCC, MCM4, MED22, MEI1, MICOS10, MIS18A, MND1, MOB1B, MORF4L1, MPZ, MRPL45, MRPS16, MRTO4, MSI2, MT-ATP6, MYCT1, MYO3B, NANOGNB, NELFB, NIPSNAP2, NKIRAS2, NNT, NOSIP, NPM1, NPS, NRXN3, NUBPL, NUCKS1, NUCLEOLIN, NUDCD3, NUP155, NUSAP1, NXN, NYX, OLFM4, OOEP, PACS1, PAIP2, PALM2AKAP2, PARP1, PBLD, PCCA, PCDH11Y, PCED1A, PCNP, PEMT, PHAX, PHF14, PIGK, PIK3CB, PKD1L2, PLA2G10, PLA2G4C, PLCG2, PLEKHA7, PLEKHB2, PLEKHO1, PNPLA8, POGLUT3, POLR3A, POM121C, PPIA, PPP1R12B, PPP1R36, PPP2R5A, PRKAR1B, PRKCD, PRKCZ, PRPS2, PRTFDC1, PSMA8, PTPRD, RAB11B, RALY, RAMP1, RAPGEF5, RBFOX2, RCSD1, RERE, RFX7, RHBDD1, RHOQ, RIC8B, RNF185, RNFT2, RNPS1, SCAND1, SCUBE3, SEC61A2, SEPTIN6, SET, SETD5, SH3D19, SHISA5, SHOC2, SKAP2, SLC16A4, SLC22A23, SLC22A25, SLC25A13, SLC25A32, SLC25A6, SLC27A4, SLC27A5, SLC35F1, SLC5A8, SMARCE1, SMIM14, SNRPD2, SNTG1, SNX16, SNX22, SRSF10, SSR3, STIM1, SYNC, TAF13, TAX1BP3, TBC1D20, TBC1D31, TESK1, TFDP2, THSD4, TM2D3, TMED2, TMEM42, TMEM68, TOMM22, TOMM6, TPK1, TPT1, TRIP11, UBA6, UBE2W, UGGT1, UGGT2, VAPA, VPS35, WDFY3, WDR41, WDR47, XIAP, YWHAB, YWHAE, ZC3H11D, ZEB1, ZHX3, ZNF138, ZNF207, ZNF329, ZNF670, ZNF671, ZNF679, ZNF875, ZNHIT1, ZP3, ZWINT
Column: 12885_2015_1661_MOESM1_ESM.xls-Foglio1-gene_name2

Paper: PMC4600215
